Paper: PMC7914150
Gene lists read by software from the paper's tables and supplementary files (Rummagene). Names were converted to human gene symbols, whatever the organism studied; row order is not kept.

Column: v1.xml-Table_1-Unnamed_0
Genes (6): HECW2 ICAM1 NOS3 PECAM1 PLVAP SELE
